Paper: PMC12893191
Gene lists read by software from the paper's tables and supplementary files (Rummagene). Names were converted to human gene symbols, whatever the organism studied; row order is not kept.

Column: ijpds-11-2997-s001.pdf-1-Unnamed_0
Genes (12): ATP6V0A2 CCDC171 CPVL FPR3 GNL2 MAP3K20 NID2 REC114 SPATA13 SPATS2L TRAIP WNT16
